Gene lists read by software from the paper's tables and supplementary files (Rummagene). Names were converted to human gene symbols, whatever the organism studied; row order is not kept.

Genes (7): CCL22 CXCL10 CXCL11 CXCL5 IL10 IL6 TNF
Column: 535_2024_2185_MOESM1_ESM.docx-4-

Paper: PMC11880141
